Paper: PMC13701108
Source: Rummagene, which extracts columns of genes from supplementary tables. Genes are given as human symbols even where the study used another organism, and not in the table's order.

Column: v1.xml-Table_3-Target; v2.xml-Table_3-Target
Genes (6): CA9 CXCR4 DLL3 ERBB2 FAP GRPR
